Source: Rummagene, which extracts columns of genes from supplementary tables. Genes are given as human symbols even where the study used another organism, and not in the table's order.

Genes (230): ACTB, AIF1, ALOX5AP, AMBRA1, APOC1, APOE, APOO, ARMC9, ATP5F1E, ATP5MC2, ATP6V0B, ATP6V0E1, B2M, BAIAP2L1, BTF3, BTG2, C1QA, C1QB, C1QC, CARMIL1, CCDC200, CCL2, CCL3, CCL3L1, CCL4, CCL4L2, CD14, CD37, CD63, CD68, CD74, CEBPB, CEBPD, CFL1, CHCHD3, COMMD6, CORO1A, COX4I1, CST3, CTSB, CYBA, DAPK1, DDIT4, DNAJB1, DUSP1, EEF1A1, EEF1B2, EEF1D, EEF2, EFCAB3, EIF1, FAU, FCER1G, FCGRT, FOLR2, FOS, FTH1, FTL, GADD45B, GGACT, GPR183, GPX4, GRN, GSTP1, H3-3B, HCST, HERPUD1, HLA-A, HLA-B, HLA-C, HLA-DPA1, HLA-DPB1, HLA-DRA, HLA-DRB1, HLA-DRB5, HLA-E, HMOX1, HNRNPA1, HSP90AA1, HSPA1A, HSPA1B, HSPB1, IER2, IER3, ITM2B, JUN, JUNB, LAMTOR4, LAPTM4A, LAPTM5, LINGO1, LTC4S, MAMDC2, MARCKS, MECOM, MT-ATP6, MT-CO1, MT-CO2, MT-CO3, MT-CYB, MT-ND2, MT-ND3, MT-ND4, MYL6, NACA, NACA2, NBEAL1, NFKBIA, NHSL2, NINJ1, NPC2, OLFML3, OOEP, OTULINL, PDK4, PFDN5, PFN1, PLD4, PLEKHA6, PLEKHA7, PNRC1, PSAP, PTMA, PYCARD, RAC1, RACK1, RGS1, RGS10, RHOB, RHOG, RNASE6, RPL10, RPL10A, RPL11, RPL12, RPL13, RPL13A, RPL14, RPL15, RPL18, RPL18A, RPL19, RPL21, RPL23, RPL23A, RPL24, RPL27, RPL27A, RPL28, RPL29, RPL3, RPL30, RPL31, RPL32, RPL34, RPL35, RPL35A, RPL36, RPL36AL, RPL37, RPL37A, RPL38, RPL39, RPL4, RPL41, RPL5, RPL6, RPL7, RPL7A, RPL8, RPLP0, RPLP1, RPLP2, RPS11, RPS12, RPS13, RPS14, RPS15, RPS15A, RPS16, RPS17, RPS18, RPS19, RPS2, RPS20, RPS23, RPS24, RPS25, RPS26, RPS27, RPS27A, RPS28, RPS29, RPS3, RPS3A, RPS4X, RPS5, RPS6, RPS7, RPS8, RPS9, RPSA, S100A11, SAT1, SERF2, SIK3, SLC25A6, SLC27A4, SLC47A1, SPP1, SRGN, TEX14, TMSB10, TMSB4X, TOMM7, TPT1, TREM2, TSPO, TUBA1B, TXNRD1, TYROBP, UBA52, UBC, VSIR, XPO5, YBX1, ZFP36, ZFP36L1, ZFP36L2, ZNF90
Column: mmc4.xlsx-Sheet1-Down_in_Microglia_Nuclei
Caption: We next evaluated our data using other relevant microglial gene lists (**Table S3**)  Table S3. Gene sets, related to figure 2, table 2, and discussionThe 11 gene sets assessed are listed. The original list (Original), and those with homologs in the rhesus monkey genome (Mapped, with the rhesus gene ID and human gene ID) are indicated. Gene set lists were obtained from Table S1 in (Thrupp et al., 2020), and the other sources referenced in the results

Genes (203): ACTB, AIF1, ALOX5AP, AMBRA1, APOC1, APOE, APOO, ARMC9, ATP5F1E, ATP5MC2, ATP6V0B, ATP6V0E1, B2M, BAIAP2L1, BTF3, BTG2, C1QA, C1QB, C1QC, CARMIL1, CCL2, CCL3, CD14, CD37, CD63, CD68, CD74, CEBPB, CEBPD, CFL1, CHCHD3, COMMD6, CORO1A, COX4I1, CST3, CTSB, DAPK1, DDIT4, DNAJB1, DUSP1, EEF1A1, EEF1B2, EEF1D, EEF2, EIF1, FAU, FCER1G, FCGRT, FOLR2, FOS, FTH1, FTL, GADD45B, GGACT, GPR183, GPX4, GRN, GSTP1, HCST, HERPUD1, HMOX1, HNRNPA1, HSP90AA1, HSPA1A, HSPB1, IER2, IER3, ITM2B, JUN, JUNB, LAMTOR4, LAPTM4A, LAPTM5, LINGO1, LTC4S, MARCKS, MECOM, MT-ATP6, MT-ND2, MT-ND3, MT-ND4, MYL6, NACA, NACA2, NBEAL1, NFKBIA, NHSL2, NINJ1, NPC2, OLFML3, OOEP, OTULINL, PDK4, PFDN5, PFN1, PLD4, PLEKHA6, PLEKHA7, PNRC1, PSAP, PTMA, PYCARD, RAC1, RACK1, RGS1, RGS10, RHOB, RHOG, RNASE6, RPL10, RPL10A, RPL11, RPL12, RPL13, RPL13A, RPL14, RPL15, RPL18, RPL19, RPL21, RPL23, RPL23A, RPL24, RPL27, RPL27A, RPL28, RPL29, RPL3, RPL30, RPL31, RPL32, RPL34, RPL35, RPL35A, RPL36, RPL36AL, RPL37, RPL37A, RPL38, RPL39, RPL4, RPL41, RPL5, RPL6, RPL7, RPL7A, RPL8, RPLP0, RPLP1, RPLP2, RPS11, RPS12, RPS13, RPS14, RPS15, RPS15A, RPS16, RPS17, RPS18, RPS19, RPS2, RPS20, RPS23, RPS24, RPS25, RPS26, RPS27, RPS27A, RPS28, RPS29, RPS3, RPS4X, RPS5, RPS7, RPS8, RPS9, RPSA, S100A11, SAT1, SERF2, SIK3, SLC27A4, SLC47A1, SPP1, SRGN, TEX14, TMSB10, TMSB4X, TOMM7, TPT1, TREM2, TSPO, TUBA1B, TXNRD1, TYROBP, UBA52, UBC, VSIR, XPO5, YBX1, ZFP36, ZFP36L1, ZFP36L2
Column: mmc4.xlsx-Sheet1-Unnamed_1

Genes (213): ACTB, AIF1, ALOX5AP, AMBRA1, APOC1, APOE, APOO, ARMC9, ATP5F1E, ATP5MC2, ATP6V0B, ATP6V0E1, B2M, BAIAP2L1, BTF3, BTG2, C1QA, C1QB, C1QC, CARMIL1, CCDC200, CCL2, CCL3, CCL3L1, CCL4, CD14, CD37, CD63, CD68, CD74, CEBPB, CEBPD, CFL1, CHCHD3, COMMD6, CORO1A, COX4I1, CST3, CTSB, DAPK1, DDIT4, DNAJB1, DUSP1, EEF1A1, EEF1B2, EEF1D, EEF2, EFCAB3, EIF1, FAU, FCER1G, FCGRT, FOLR2, FOS, FTH1, FTL, GADD45B, GGACT, GPR183, GPX4, GRN, GSTP1, HCST, HERPUD1, HLA-DPA1, HLA-DRA, HLA-E, HMOX1, HNRNPA1, HSP90AA1, HSPA1A, HSPB1, IER2, IER3, ITM2B, JUN, JUNB, LAMTOR4, LAPTM4A, LAPTM5, LINGO1, LTC4S, MARCKS, MECOM, MT-ATP6, MT-ND2, MT-ND3, MT-ND4, MYL6, NACA, NACA2, NBEAL1, NFKBIA, NHSL2, NINJ1, NPC2, OLFML3, OOEP, OTULINL, PDK4, PFDN5, PFN1, PLD4, PLEKHA6, PLEKHA7, PNRC1, PSAP, PTMA, PYCARD, RAC1, RACK1, RGS1, RGS10, RHOB, RHOG, RNASE6, RPL10, RPL10A, RPL11, RPL12, RPL13, RPL13A, RPL14, RPL15, RPL18, RPL19, RPL21, RPL23, RPL23A, RPL24, RPL27, RPL27A, RPL28, RPL29, RPL3, RPL30, RPL31, RPL32, RPL34, RPL35, RPL35A, RPL36, RPL36AL, RPL37, RPL37A, RPL38, RPL39, RPL4, RPL41, RPL5, RPL6, RPL7, RPL7A, RPL8, RPLP0, RPLP1, RPLP2, RPS11, RPS12, RPS13, RPS14, RPS15, RPS15A, RPS16, RPS17, RPS18, RPS19, RPS2, RPS20, RPS23, RPS24, RPS25, RPS26, RPS27, RPS27A, RPS28, RPS29, RPS3, RPS3A, RPS4X, RPS5, RPS6, RPS7, RPS8, RPS9, RPSA, S100A11, SAT1, SERF2, SIK3, SLC25A6, SLC27A4, SLC47A1, SPP1, SRGN, TEX14, TMSB10, TMSB4X, TOMM7, TPT1, TREM2, TSPO, TUBA1B, TXNRD1, TYROBP, UBA52, UBC, VSIR, XPO5, YBX1, ZFP36, ZFP36L1, ZFP36L2
Column: mmc4.xlsx-Sheet1-Unnamed_2

Genes (113): ACACA, ADSS1, ANKH, ANXA5, APBB2, APLP2, APOE, ARHGAP24, ATF3, AXL, B2M, BAIAP2L2, BCL2A1, CACNA1A, CADM1, CAPG, CCL4, CD34, CD63, CD74, CD83, CD9, CH25H, COX6A2, CPQ, CRLF2, CSF1, CSF2RA, CTSA, CTSB, CTSS, CTSZ, CXCL16, DGKZ, DNAJB14, DPP7, ENO1, EPHX1, FABP5, FAM20C, FAU, GCNT2, GNAS, GOT1, GPI, GPR65, GUSB, HACD2, HEXA, HIF1A, HLA-DQB1, IFITM3, IGF1, ITGAX, KCNJ2, KIAA1217, LDHA, LGALS3BP, LPL, LRPAP1, LY86, LY9, MILR1, MYO1E, MYO5A, NCEH1, NDUFA1, NICOL1, NPC2, PEA15, PGAM1, PKM, PLAUR, PLD3, PLEK, PLEKHH2, PLEKHM2, RAMP1, RAP2B, RPL10A, RPL19, RPL23, RPL23A, RPL32, RPL37, RPL38, RPL41, RPLP1, RPS12, RPS14, RPS16, RPS18, RPS20, RPS21, RPS4X, RPS5, SCPEP1, SDC3, SERPINE2, SLC11A1, SLC16A3, SLC2A1, SOAT1, SPP1, ST14, ST8SIA6, SULF2, TLR2, TNFSF8, TPD52, TREM2, TSPO, TYROBP
Column: mmc4.xlsx-Sheet1-Activation_Response_Microglia

Genes (105): ACACA, ADSS1, ANKH, ANXA5, APBB2, APLP2, APOE, ARHGAP24, ATF3, AXL, B2M, BAIAP2L2, BCL2A1, CACNA1A, CADM1, CAPG, CD34, CD63, CD74, CD83, CD9, CH25H, COX6A2, CPQ, CRLF2, CSF1, CTSA, CTSB, CTSS, CTSZ, CXCL16, DGKZ, DNAJB14, DPP7, ENO1, EPHX1, FABP5, FAM20C, FAU, GCNT2, GOT1, GPI, GPR65, HACD2, HEXA, HIF1A, IGF1, ITGAX, KCNJ2, KIAA1217, LDHA, LGALS3BP, LPL, LRPAP1, LY86, LY9, MILR1, MYO1E, MYO5A, NCEH1, NDUFA1, NPC2, PEA15, PGAM1, PKM, PLAUR, PLD3, PLEK, PLEKHH2, PLEKHM2, RAMP1, RAP2B, RPL10A, RPL19, RPL23, RPL23A, RPL32, RPL37, RPL38, RPL41, RPLP1, RPS12, RPS14, RPS16, RPS18, RPS20, RPS21, RPS4X, RPS5, SCPEP1, SDC3, SERPINE2, SLC11A1, SLC16A3, SLC2A1, SOAT1, SPP1, ST14, SULF2, TLR2, TNFSF8, TPD52, TREM2, TSPO, TYROBP
Column: mmc4.xlsx-Sheet1-Unnamed_4

Genes (108): ACACA, ADSS1, ANKH, ANXA5, APBB2, APLP2, APOE, ARHGAP24, ATF3, AXL, B2M, BAIAP2L2, BCL2A1, CACNA1A, CADM1, CAPG, CCL4, CD34, CD63, CD74, CD83, CD9, CH25H, COX6A2, CPQ, CRLF2, CSF1, CTSA, CTSB, CTSS, CTSZ, CXCL16, DGKZ, DNAJB14, DPP7, ENO1, EPHX1, FABP5, FAM20C, FAU, GCNT2, GOT1, GPI, GPR65, GUSB, HACD2, HEXA, HIF1A, IGF1, ITGAX, KCNJ2, KIAA1217, LDHA, LGALS3BP, LPL, LRPAP1, LY86, LY9, MILR1, MYO1E, MYO5A, NCEH1, NDUFA1, NICOL1, NPC2, PEA15, PGAM1, PKM, PLAUR, PLD3, PLEK, PLEKHH2, PLEKHM2, RAMP1, RAP2B, RPL10A, RPL19, RPL23, RPL23A, RPL32, RPL37, RPL38, RPL41, RPLP1, RPS12, RPS14, RPS16, RPS18, RPS20, RPS21, RPS4X, RPS5, SCPEP1, SDC3, SERPINE2, SLC11A1, SLC16A3, SLC2A1, SOAT1, SPP1, ST14, SULF2, TLR2, TNFSF8, TPD52, TREM2, TSPO, TYROBP
Column: mmc4.xlsx-Sheet1-Unnamed_5

Genes (210): ACACA, ACTR3B, ADARB1, ADCY3, ADSS1, ANKH, ANKRD55, ANXA3, ANXA5, APBB2, APLP2, APOC1, APOE, ARRDC4, ATF3, ATOX1, ATP1B3, ATP6V0D2, ATP6V0E1, ATP6V1C1, ATP6V1F, AXL, B2M, BAIAP2L2, BHLHE40, BRI3BP, CADM1, CAPG, CCL4, CD300LB, CD34, CD63, CD72, CD74, CD83, CD84, CD9, CH25H, CHST11, COLEC12, CORO2A, COX6A1, COX6A2, COX7A2L, COX8A, CPD, CREB3L2, CREG1, CRLF2, CSF1, CSF2RA, CSTB, CTSA, CTSB, CTSS, CTSZ, CXCL14, CXCL16, CXCR4, DHRS3, DKK2, DNAJB14, DPP7, DPYS, EEF1B2, EEF2, EGLN3, EPHX1, FABP3, FABP5, FAM20C, FAU, FBLIM1, FCER1G, FGL2, FLT1, FUCA1, GALK1, GAS2L3, GAS7, GBA1, GHR, GLA, GLB1, GLIPR1, GM2A, GNAS, GOT1, GPNMB, GPR137C, GPR65, GRN, GSTM3, GSTO1, GUSB, HEXA, HIF1A, HINT1, HLA-DQB1, HMGN3, HPSE, IFI44, IGF1, IL18BP, IL4I1, INF2, ITGAX, KCNJ2, KCNMA1, KIAA1217, KIF1A, LDHA, LDLRAD3, LGALS3BP, LPL, LRPAP1, MAFF, MAMDC2, MAN2B1, MRPL54, MYO1E, MYO5A, NAGLU, NCEH1, NDUFA1, NDUFA6, NDUFS6, NICOL1, NPC2, NRP1, PDGFRL, PEA15, PFDN5, PGAM1, PGK1, PLAUR, PLBD2, PLD3, PLEKHH2, PLIN2, PPT1, PRDX1, PRDX4, PRR5L, PTCHD1, RAMP1, RFTN1, RPL10A, RPL13A, RPL18, RPL22L1, RPL23, RPL3, RPL32, RPL37, RPL38, RPL4, RPL6, RPL7, RPL8, RPLP1, RPS11, RPS12, RPS14, RPS15, RPS16, RPS18, RPS20, RPS21, RPS26, RPS3, RPS4X, RPS5, RPS9, SAMD4A, SCARB1, SCPEP1, SDF2L1, SDF4, SERPINE2, SH3PXD2B, SHISA5, SLC11A1, SLC2A1, SOAT1, SORBS3, SPP1, SSR4, ST14, ST8SIA6, SULF2, SYNGR1, TAF10, TCAP, TIMP2, TLR2, TMED3, TMEM163, TMEM176A, TNFSF8, TOX2, TPD52, TREM2, TSPO, TTYH2, TYROBP, USE1, USP12, VAT1, VPS13C
Column: mmc4.xlsx-Sheet1-Disease-Associated_Microglia

Genes (198): ACACA, ACTR3B, ADARB1, ADCY3, ADSS1, ANKH, ANKRD55, ANXA3, ANXA5, APBB2, APLP2, APOC1, APOE, ARRDC4, ATF3, ATOX1, ATP1B3, ATP6V0E1, ATP6V1C1, ATP6V1F, AXL, B2M, BAIAP2L2, BHLHE40, BRI3BP, CADM1, CAPG, CD300LB, CD34, CD63, CD72, CD74, CD83, CD84, CD9, CH25H, CHST11, COLEC12, CORO2A, COX6A2, COX7A2L, COX8A, CPD, CREB3L2, CREG1, CRLF2, CSF1, CSTB, CTSA, CTSB, CTSS, CTSZ, CXCL14, CXCL16, CXCR4, DHRS3, DKK2, DNAJB14, DPP7, DPYS, EEF1B2, EEF2, EGLN3, EPHX1, FABP3, FABP5, FAM20C, FAU, FCER1G, FGL2, FLT1, FUCA1, GALK1, GAS2L3, GAS7, GBA1, GHR, GLA, GLB1, GLIPR1, GM2A, GOT1, GPNMB, GPR137C, GPR65, GRN, GSTM3, GSTO1, HEXA, HIF1A, HINT1, HMGN3, HPSE, IFI44, IGF1, IL18BP, IL4I1, INF2, ITGAX, KCNJ2, KCNMA1, KIAA1217, KIF1A, LDHA, LDLRAD3, LGALS3BP, LPL, LRPAP1, MAFF, MAN2B1, MRPL54, MYO1E, MYO5A, NAGLU, NCEH1, NDUFA1, NDUFA6, NDUFS6, NPC2, NRP1, PDGFRL, PEA15, PFDN5, PGAM1, PGK1, PLAUR, PLBD2, PLD3, PLEKHH2, PPT1, PRDX1, PRDX4, PRR5L, PTCHD1, RAMP1, RFTN1, RPL10A, RPL13A, RPL18, RPL22L1, RPL23, RPL3, RPL32, RPL37, RPL38, RPL4, RPL6, RPL7, RPL8, RPLP1, RPS11, RPS12, RPS14, RPS15, RPS16, RPS18, RPS20, RPS21, RPS26, RPS3, RPS4X, RPS5, RPS9, SAMD4A, SCARB1, SCPEP1, SDF2L1, SDF4, SERPINE2, SH3PXD2B, SHISA5, SLC11A1, SLC2A1, SOAT1, SORBS3, SPP1, SSR4, ST14, SULF2, SYNGR1, TAF10, TCAP, TIMP2, TLR2, TMED3, TMEM163, TMEM176A, TNFSF8, TOX2, TPD52, TREM2, TSPO, TTYH2, TYROBP, USE1, USP12, VAT1, VPS13C
Column: mmc4.xlsx-Sheet1-Unnamed_7

Genes (202): ACACA, ACTR3B, ADARB1, ADCY3, ADSS1, ANKH, ANKRD55, ANXA3, ANXA5, APBB2, APLP2, APOC1, APOE, ARRDC4, ATF3, ATOX1, ATP1B3, ATP6V0E1, ATP6V1C1, ATP6V1F, AXL, B2M, BAIAP2L2, BHLHE40, BRI3BP, CADM1, CAPG, CCL4, CD300LB, CD34, CD63, CD72, CD74, CD83, CD84, CD9, CH25H, CHST11, COLEC12, CORO2A, COX6A2, COX7A2L, COX8A, CPD, CREB3L2, CREG1, CRLF2, CSF1, CSTB, CTSA, CTSB, CTSS, CTSZ, CXCL14, CXCL16, CXCR4, DHRS3, DKK2, DNAJB14, DPP7, DPYS, EEF1B2, EEF2, EGLN3, EPHX1, FABP3, FABP5, FAM20C, FAU, FCER1G, FGL2, FLT1, FUCA1, GALK1, GAS2L3, GAS7, GBA1, GHR, GLA, GLB1, GLIPR1, GM2A, GOT1, GPNMB, GPR137C, GPR65, GRN, GSTM3, GSTO1, GUSB, HEXA, HIF1A, HINT1, HMGN3, HPSE, IFI44, IGF1, IL18BP, IL4I1, INF2, ITGAX, KCNJ2, KCNMA1, KIAA1217, KIF1A, LDHA, LDLRAD3, LGALS3BP, LPL, LRPAP1, MAFF, MAN2B1, MRPL54, MYO1E, MYO5A, NAGLU, NCEH1, NDUFA1, NDUFA6, NDUFS6, NICOL1, NPC2, NRP1, PDGFRL, PEA15, PFDN5, PGAM1, PGK1, PLAUR, PLBD2, PLD3, PLEKHH2, PLIN2, PPT1, PRDX1, PRDX4, PRR5L, PTCHD1, RAMP1, RFTN1, RPL10A, RPL13A, RPL18, RPL22L1, RPL23, RPL3, RPL32, RPL37, RPL38, RPL4, RPL6, RPL7, RPL8, RPLP1, RPS11, RPS12, RPS14, RPS15, RPS16, RPS18, RPS20, RPS21, RPS26, RPS3, RPS4X, RPS5, RPS9, SAMD4A, SCARB1, SCPEP1, SDF2L1, SDF4, SERPINE2, SH3PXD2B, SHISA5, SLC11A1, SLC2A1, SOAT1, SORBS3, SPP1, SSR4, ST14, SULF2, SYNGR1, TAF10, TCAP, TIMP2, TLR2, TMED3, TMEM163, TMEM176A, TNFSF8, TOX2, TPD52, TREM2, TSPO, TTYH2, TYROBP, USE1, USP12, VAT1, VPS13C
Column: mmc4.xlsx-Sheet1-Unnamed_8

Genes (55): ADGRG1, AMBRA1, APOE, C1QA, C1QB, C1QC, CD14, CD74, CST3, CTSB, CYBA, DENND3, EPB41L3, FTL, GAPDH, GPX1, HCK, HCLS1, HLA-DRA, HLA-DRB1, HSPA1A, LAPTM5, MS4A6A, NUMB, PDE4B, PHC2, PLEKHA7, PSAP, RB1, RPL19, RPL27A, RPL31, RPL32, RPL35, RPLP1, RPLP2, RPS11, RPS16, RPS19, RPS20, RPS24, RPS3, RPS8, RPS9, SH3TC1, SIPA1L1, SLC11A1, SLC2A5, SPP1, TBC1D14, TMEM163, TPT1, TUBA1B, TYROBP, VSIG4
Column: mmc4.xlsx-Sheet1-Alzheimer_s_Disease_Microglia

Genes (51): ADGRG1, AMBRA1, APOE, C1QA, C1QB, C1QC, CD14, CD74, CST3, CTSB, DENND3, EPB41L3, FTL, GAPDH, GPX1, HCK, HCLS1, HSPA1A, LAPTM5, NUMB, PDE4B, PHC2, PLEKHA7, PSAP, RB1, RPL19, RPL27A, RPL31, RPL32, RPL35, RPLP1, RPLP2, RPS11, RPS16, RPS19, RPS20, RPS24, RPS3, RPS8, RPS9, SH3TC1, SIPA1L1, SLC11A1, SLC2A5, SPP1, TBC1D14, TMEM163, TPT1, TUBA1B, TYROBP, VSIG4
Column: mmc4.xlsx-Sheet1-Unnamed_10

Genes (53): ADGRG1, AMBRA1, APOE, C1QA, C1QB, C1QC, CD14, CD74, CST3, CTSB, DENND3, EPB41L3, FTL, GAPDH, GPX1, HCK, HCLS1, HLA-DRA, HSPA1A, LAPTM5, MS4A6A, NUMB, PDE4B, PHC2, PLEKHA7, PSAP, RB1, RPL19, RPL27A, RPL31, RPL32, RPL35, RPLP1, RPLP2, RPS11, RPS16, RPS19, RPS20, RPS24, RPS3, RPS8, RPS9, SH3TC1, SIPA1L1, SLC11A1, SLC2A5, SPP1, TBC1D14, TMEM163, TPT1, TUBA1B, TYROBP, VSIG4
Column: mmc4.xlsx-Sheet1-Unnamed_11

Genes (76): ABCC3, ACAT1, ACKR1, ADCY3, ANKRD37, ARHGAP10, ARID5B, BCAR3, CD209, CHI3L1, CLIC4, CLIC6, COL16A1, COL1A1, COX8A, CXCR4, DARS1, DIRAS1, DSP, EEPD1, EFEMP1, FCRL5, FGF11, GPI, GPNMB, HHATL, HOXA1, HPRT1, ICAM5, JCHAIN, KCNN3, KDM3A, KITLG, LGALS1, LPL, MAMLD1, MT1G, MYOZ1, NAP1L1, NDUFS8, NEU4, NRARP, NRCAM, NSA2, OST4, PCK1, PEAR1, PKM, PLEKHA7, PPARG, PPP1R3C, PTGDS, PTPRS, RAB3GAP1, RHOA, RIN1, RPL19, SCD, SDC2, SLC47A1, SLC6A8, SMOC1, SPP1, STARD7, STC2, TGIF1, TPI1, TRHDE, TUBB6, UBE2V1, UBR7, UQCR10, USP2, WWC1, YIPF5, ZSCAN31
Column: mmc4.xlsx-Sheet1-Multiple_Sclerosis_Microglia

Genes (63): ABCC3, ACAT1, ACKR1, ADCY3, ANKRD37, ARHGAP10, ARID5B, BCAR3, CHI3L1, CLIC4, COL16A1, COX8A, CXCR4, DARS1, DIRAS1, DSP, EEPD1, EFEMP1, FCRL5, FGF11, GPI, GPNMB, HPRT1, ICAM5, JCHAIN, KCNN3, KDM3A, KITLG, LPL, MAMLD1, MYOZ1, NAP1L1, NDUFS8, NEU4, NRARP, NSA2, OST4, PEAR1, PKM, PLEKHA7, PPARG, PPP1R3C, PTGDS, PTPRS, RAB3GAP1, RHOA, RIN1, RPL19, SCD, SDC2, SLC47A1, SLC6A8, SMOC1, SPP1, STARD7, TPI1, TUBB6, UBE2V1, UBR7, USP2, WWC1, YIPF5, ZSCAN31
Column: mmc4.xlsx-Sheet1-Unnamed_13

Genes (64): ABCC3, ACAT1, ACKR1, ADCY3, ANKRD37, ARHGAP10, ARID5B, BCAR3, CHI3L1, CLIC4, COL16A1, COX8A, CXCR4, DARS1, DIRAS1, DSP, EEPD1, EFEMP1, FCRL5, FGF11, GPI, GPNMB, HPRT1, ICAM5, JCHAIN, KCNN3, KDM3A, KITLG, LPL, MAMLD1, MYOZ1, NAP1L1, NDUFS8, NEU4, NRARP, NSA2, OST4, PEAR1, PKM, PLEKHA7, PPARG, PPP1R3C, PTGDS, PTPRS, RAB3GAP1, RHOA, RIN1, RPL19, SCD, SDC2, SLC47A1, SLC6A8, SMOC1, SPP1, STARD7, TGIF1, TPI1, TUBB6, UBE2V1, UBR7, USP2, WWC1, YIPF5, ZSCAN31
Column: mmc4.xlsx-Sheet1-Unnamed_14

Genes (128): APOC1, APOE, AXL, B2M, BST2, CCL2, CCL3, CCL4, CCL5, CD52, CD63, CD72, CD83, CH25H, CST7, CTSB, CTSL, CTSZ, CXCL10, CXCL13, CXCL16, FAU, FGL2, FTH1, GAPDH, GNAS, GRN, HLA-A, IFIT1, IFIT2, IFIT3, IFITM3, IRF7, ISG15, LGALS3BP, LPL, LY6E, LY6S, MIF, MNDA, MX1, NPC2, PARP14, PSME1, PYHIN1, RACK1, RPL10A, RPL12, RPL13, RPL13A, RPL15, RPL17, RPL18, RPL18A, RPL19, RPL21, RPL22, RPL22L1, RPL23, RPL23A, RPL24, RPL26, RPL27, RPL27A, RPL28, RPL29, RPL30, RPL31, RPL32, RPL34, RPL35, RPL35A, RPL36, RPL36A, RPL37, RPL37A, RPL38, RPL39, RPL41, RPL6, RPL7A, RPL9, RPLP0, RPLP2, RPS10, RPS11, RPS12, RPS13, RPS14, RPS15, RPS15A, RPS16, RPS17, RPS18, RPS19, RPS2, RPS20, RPS21, RPS23, RPS24, RPS25, RPS26, RPS27, RPS27A, RPS28, RPS29, RPS5, RPS6, RPS7, RPS8, RPSA, RSAD2, RTP4, SDC3, SELENOW, SP100, SPP1, STAT1, STAT2, TAP1, TOR3A, TPT1, TSPO, UBA52, USP18, WDR89, XAF1, ZBP1
Column: mmc4.xlsx-Sheet1-Injury_Responsive_Microglia

Genes (117): APOC1, APOE, AXL, B2M, BST2, CCL2, CCL3, CCL5, CD52, CD63, CD72, CD83, CH25H, CST7, CTSB, CTSL, CTSZ, CXCL10, CXCL16, FAU, FGL2, FTH1, GAPDH, GRN, IFIT1, IFIT2, IFIT3, IRF7, ISG15, LGALS3BP, LPL, LY6E, MIF, MNDA, MX1, NPC2, PARP14, PSME1, PYHIN1, RPL10A, RPL12, RPL13, RPL13A, RPL15, RPL17, RPL18, RPL19, RPL21, RPL22, RPL22L1, RPL23, RPL23A, RPL24, RPL26, RPL27, RPL27A, RPL28, RPL29, RPL30, RPL31, RPL32, RPL34, RPL35, RPL35A, RPL36, RPL37, RPL37A, RPL38, RPL39, RPL41, RPL6, RPL7A, RPL9, RPLP0, RPLP2, RPS10, RPS11, RPS12, RPS13, RPS14, RPS15, RPS15A, RPS16, RPS17, RPS18, RPS19, RPS2, RPS20, RPS21, RPS23, RPS24, RPS25, RPS26, RPS27, RPS27A, RPS28, RPS29, RPS5, RPS7, RPS8, RPSA, RSAD2, RTP4, SDC3, SP100, SPP1, STAT1, STAT2, TAP1, TOR3A, TPT1, TSPO, UBA52, USP18, WDR89, XAF1, ZBP1
Column: mmc4.xlsx-Sheet1-Unnamed_16

Genes (119): APOC1, APOE, AXL, B2M, BST2, CCL2, CCL3, CCL4, CCL5, CD52, CD63, CD72, CD83, CH25H, CST7, CTSB, CTSL, CTSZ, CXCL10, CXCL16, FAU, FGL2, FTH1, GAPDH, GRN, IFIT1, IFIT2, IFIT3, IRF7, ISG15, LGALS3BP, LPL, LY6E, MIF, MNDA, MX1, NPC2, PARP14, PSME1, PYHIN1, RPL10A, RPL12, RPL13, RPL13A, RPL15, RPL17, RPL18, RPL19, RPL21, RPL22, RPL22L1, RPL23, RPL23A, RPL24, RPL26, RPL27, RPL27A, RPL28, RPL29, RPL30, RPL31, RPL32, RPL34, RPL35, RPL35A, RPL36, RPL37, RPL37A, RPL38, RPL39, RPL41, RPL6, RPL7A, RPL9, RPLP0, RPLP2, RPS10, RPS11, RPS12, RPS13, RPS14, RPS15, RPS15A, RPS16, RPS17, RPS18, RPS19, RPS2, RPS20, RPS21, RPS23, RPS24, RPS25, RPS26, RPS27, RPS27A, RPS28, RPS29, RPS5, RPS6, RPS7, RPS8, RPSA, RSAD2, RTP4, SDC3, SP100, SPP1, STAT1, STAT2, TAP1, TOR3A, TPT1, TSPO, UBA52, USP18, WDR89, XAF1, ZBP1
Column: mmc4.xlsx-Sheet1-Unnamed_17

Genes (171): ABR, ACLY, ACTB, ACTR6, ADAM32, APOL4, ARL6, ASB11, ASB15, ASCL4, ASTE1, ATG4D, ATM, ATMIN, ATP5MG, ATP6V1H, BAMBI, CAPZA1, CASP4, CBR4, CCDC152, CCNJL, CDKN2A, COA4, CPM, CXXC4, CYP2C8, DCLK2, DLX6, DNAAF1, DNAH11, DORIP1, DRC10, DRC3, DTWD1, DUSP12, ELP4, EMC1, ENO4, FASN, FBXO25, FBXO46, FCGR2A, FILIP1L, FLOT1, GCOM1, GDPD4, GLIS1, GNB1, GOLM2, GPR37, HERPUD1, HNRNPU, HORMAD2, HPCA, HPCAL1, HPDL, HSPA1A, HYAL3, IDH3B, IFT38, IL17RD, IL18RAP, INSRR, INTS9, IQCC, KCTD9, KDELR3, KHDC1, KSR1, LSM1, LY75, LYRM9, MAD2L1BP, MAGEF1, MAN1A1, MAP1LC3B2, MCRIP1, MPST, MVK, MYO5A, MYOZ1, NCOA2, NDRG4, NDST4, NDUFAF8, NELL2, NICN1, ODAD4, OR2T11, ORAI1, OXR1, PALD1, PDCL2, PEX12, PEX5, PGPEP1, PNRC2, POP5, PPA2, PSMB10, PTPRJ, PTRH1, PXMP2, RAB3D, RAD50, RAPSN, RASGRF2, RASL11A, RBM20, RFC1, RGPD2, RHOB, RIMS1, RNF144B, RPA1, RPE65, RRM2, RUSC2, RUSF1, S1PR5, SAE1, SDSL, SELPLG, SEMA6B, SETX, SH3YL1, SHROOM4, SIGLEC1, SIRT5, SLC25A40, SLC2A4, SLC7A7, SNCAIP, SNCB, SNRPA, SNRPA1, SPATS2L, SPG21, SPIRE1, SPRYD3, SRD5A3, ST6GALNAC1, ST6GALNAC2, SULT1A4, SYT9, TAOK1, TAPBPL, TCEA1, TK2, TNC, TPBGL, TUB, TXLNB, TYROBP, UBALD2, UBE2C, UBE2D3, UBXN7, UCN, USP1, VIT, WIPI2, WT1, YJU2, ZFAND2B, ZFAND4, ZFP30, ZFP36, ZNRF1, ZYX
Column: mmc4.xlsx-Sheet1-Acute_LPS_Microglia

Genes (149): ABR, ACLY, ACTB, ACTR6, ADAM32, APOL4, ARL6, ASB11, ASB15, ASCL4, ASTE1, ATG4D, ATM, ATMIN, ATP5MG, ATP6V1H, BAMBI, CAPZA1, CASP4, CBR4, CCDC152, CCNJL, CPM, CXXC4, CYP2C8, DCLK2, DNAAF1, DRC10, DRC3, DTWD1, DUSP12, ELP4, EMC1, ENO4, FASN, FBXO25, FBXO46, FCGR2A, FILIP1L, FLOT1, GDPD4, GLIS1, GNB1, GOLM2, HERPUD1, HORMAD2, HPCA, HPCAL1, HPDL, HSPA1A, HYAL3, IDH3B, IFT38, IL17RD, INTS9, IQCC, KCTD9, KDELR3, KHDC1, KSR1, LSM1, LY75, LYRM9, MAD2L1BP, MAGEF1, MAN1A1, MCRIP1, MPST, MVK, MYO5A, MYOZ1, NCOA2, NDRG4, NICN1, ODAD4, ORAI1, OXR1, PALD1, PEX12, PEX5, PGPEP1, PNRC2, POP5, PPA2, PSMB10, PTPRJ, PTRH1, PXMP2, RAB3D, RAD50, RAPSN, RASGRF2, RASL11A, RBM20, RFC1, RHOB, RIMS1, RNF144B, RPA1, RRM2, RUSC2, S1PR5, SAE1, SDSL, SELPLG, SEMA6B, SETX, SH3YL1, SHROOM4, SIGLEC1, SIRT5, SLC25A40, SLC2A4, SLC7A7, SNCAIP, SNCB, SNRPA, SNRPA1, SPATS2L, SPG21, SPIRE1, SPRYD3, SRD5A3, ST6GALNAC1, ST6GALNAC2, SYT9, TAOK1, TAPBPL, TCEA1, TK2, TNC, TPBGL, TUB, TXLNB, TYROBP, UBALD2, UBE2C, UBE2D3, UBXN7, UCN, USP1, VIT, WIPI2, ZFAND2B, ZFAND4, ZFP30, ZFP36, ZNRF1, ZYX
Column: mmc4.xlsx-Sheet1-Unnamed_19

Genes (151): ABR, ACLY, ACTB, ACTR6, ADAM32, APOL4, ARL6, ASB11, ASB15, ASCL4, ASTE1, ATG4D, ATM, ATMIN, ATP5MG, ATP6V1H, BAMBI, CAPZA1, CASP4, CBR4, CCDC152, CCNJL, CPM, CXXC4, CYP2C8, DCLK2, DNAAF1, DORIP1, DRC10, DRC3, DTWD1, DUSP12, ELP4, EMC1, ENO4, FASN, FBXO25, FBXO46, FCGR2A, FILIP1L, FLOT1, GDPD4, GLIS1, GNB1, GOLM2, HERPUD1, HORMAD2, HPCA, HPCAL1, HPDL, HSPA1A, HYAL3, IDH3B, IFT38, IL17RD, INTS9, IQCC, KCTD9, KDELR3, KHDC1, KSR1, LSM1, LY75, LYRM9, MAD2L1BP, MAGEF1, MAN1A1, MCRIP1, MPST, MVK, MYO5A, MYOZ1, NCOA2, NDRG4, NICN1, ODAD4, ORAI1, OXR1, PALD1, PEX12, PEX5, PGPEP1, PNRC2, POP5, PPA2, PSMB10, PTPRJ, PTRH1, PXMP2, RAB3D, RAD50, RAPSN, RASGRF2, RASL11A, RBM20, RFC1, RHOB, RIMS1, RNF144B, RPA1, RRM2, RUSC2, RUSF1, S1PR5, SAE1, SDSL, SELPLG, SEMA6B, SETX, SH3YL1, SHROOM4, SIGLEC1, SIRT5, SLC25A40, SLC2A4, SLC7A7, SNCAIP, SNCB, SNRPA, SNRPA1, SPATS2L, SPG21, SPIRE1, SPRYD3, SRD5A3, ST6GALNAC1, ST6GALNAC2, SYT9, TAOK1, TAPBPL, TCEA1, TK2, TNC, TPBGL, TUB, TXLNB, TYROBP, UBALD2, UBE2C, UBE2D3, UBXN7, UCN, USP1, VIT, WIPI2, ZFAND2B, ZFAND4, ZFP30, ZFP36, ZNRF1, ZYX
Column: mmc4.xlsx-Sheet1-Unnamed_20

Paper: PMC8044433 (part 1 of 2)
